Paper: PMC9396248 (part 5 of 5)
Gene lists read by software from the paper's tables and supplementary files (Rummagene). Names were converted to human gene symbols, whatever the organism studied; row order is not kept.

Column: LSA-2022-01442_TableS5.xlsx-cluster_DGE-gene
Genes (2311): A4GALT AATF ABI1 ABLIM1 ACAT2 ACIN1 ACOT13 ACOT7 ACP1 ACP5 ACRBP ACSL5 ACSS1 ACTB ACTG1 ACTR2 ADD3 ADGRE5 ADH5 ADI1 ADK AFMID AFTPH AGA AGFG1 AGO2 AHCY AHI1 AHSA1 AICDA AIMP1 AIP AK6 AKAP9 AKIP1 AKR1A1 AKR1B1 ALDH16A1 ALG13 ALKBH7 ALOX15 ALYREF AMZ2 ANAPC13 ANAPC15 ANAPC16 ANGPTL1 ANGPTL4 ANKMY2 ANKRD10 ANKRD12 ANKRD13A ANKRD39 ANLN ANXA11 AP1M1 AP1S1 AP2S1 AP3B1 APBB1IP API5 APLF APMAP APPL1 APRT AQP3 ARF4 ARF5 ARF6 ARFGAP3 ARGLU1 ARHGAP11A ARHGAP15 ARHGAP17 ARHGAP24 ARHGAP25 ARHGAP30 ARHGAP4 ARHGAP9 ARHGDIA ARHGDIB ARHGEF39 ARHGEF6 ARID1A ARID1B ARID3A ARID4A ARID4B ARID5A ARID5B ARL1 ARL2 ARL2BP ARL5A ARL6IP1 ARL6IP5 ARL6IP6 ARMC1 ARPC1B ARPC2 ARPC3 ARPC4 ARPC5 ARPC5L ARRDC2 ARRDC3 ASCC1 ASF1A ASF1B ASH1L ASPM ATAD2 ATAD5 ATF3 ATF4 ATF6B ATF7IP ATOX1 ATP2A3 ATP2B1 ATP5F1A ATP5F1C ATP5F1D ATP5F1E ATP5IF1 ATP5MC1 ATP5MC2 ATP5MC3 ATP5ME ATP5MK ATP5PB ATP5PF ATP5PO ATP6AP1 ATP6AP2 ATP6V0B ATP6V0C ATP6V1D ATP6V1G1 ATRX ATXN10 ATXN7L3B AUH AUP1 AURKAIP1 AURKB AURKC AVPI1 B2M BACH1 BACH2 BAD BAG2 BARD1 BATF BATF3 BAZ1A BAZ1B BAZ2A BBS7 BBX BCAP31 BCAS2 BCAS4 BCL10 BCL11A BCL2A1 BCL2L1 BCL6 BCL7A BCLAF1 BDP1 BET1 BHLHA15 BHLHE40 BID BIN1 BIRC3 BIRC5 BLK BLNK BLOC1S1 BMF BORA BPGM BPTF BRCA1 BRCA2 BRD2 BRD3 BRD4 BRD9 BRI3BP BRIX1 BRK1 BRWD1 BST2 BTBD10 BTF3 BTG1 BTG2 BTK BUB1 BUB3 BUD31 BYSL BZW1 C11orf58 C12orf57 C14orf119 C1orf174 C3orf38 C6orf62 C9orf78 CACYBP CALCOCO2 CALM1 CALM3 CALR CALU CAMK2D CAMLG CAMTA2 CANX CAP1 CAPG CAPRIN1 CAPZA1 CAPZA2 CAPZB CARD11 CARHSP1 CARNMT1 CASP10 CASP3 CASP7 CASP8 CASP8AP2 CASTOR1 CAT CBFB CBL CBLB CBR4 CBX1 CBX5 CCAR1 CCDC117 CCDC167 CCDC174 CCDC18 CCDC181 CCDC25 CCDC34 CCDC50 CCDC59 CCL5 CCM2 CCNB1 CCNB1IP1 CCNB2 CCND2 CCND3 CCNDBP1 CCNG2 CCNI CCNL1 CCP110 CCPG1 CCR10 CCR2 CCR7 CCR9 CCSAP CCT2 CCT3 CCT4 CCT5 CCT7 CCT8 CD19 CD1D CD2 CD22 CD247 CD2BP2 CD302 CD37 CD38 CD3D CD3E CD3G CD40 CD44 CD47 CD5 CD52 CD53 CD63 CD69 CD72 CD74 CD79A CD79B CD81 CD82 CD83 CD86 CD99 CDA CDC123 CDC20 CDC25B CDC25C CDC27 CDC37 CDC40 CDC42SE1 CDC42SE2 CDC45 CDC5L CDC6 CDCA2 CDCA3 CDCA5 CDCA7 CDCA7L CDCA8 CDIP1 CDK19 CDK2 CDK2AP1 CDK2AP2 CDK4 CDK6 CDK9 CDKN2C CDKN3 CDT1 CDV3 CEBPB CEBPZ CELF1 CENPA CENPC CENPE CENPF CENPH CENPI CENPL CENPM CENPN CENPO CENPQ CENPS CENPT CENPU CENPW CEP128 CEP170 CEP192 CEP295 CEP44 CEP55 CEP78 CETN3 CFD CFDP1 CFL1 CFLAR CGAS CGGBP1 CHAF1A CHAF1B CHCHD1 CHCHD3 CHCHD4 CHCHD5 CHCHD7 CHD1 CHD2 CHD3 CHD9 CHEK2 CHID1 CHORDC1 CHRAC1 CHST2 CHTOP CHURC1 CIAO2A CINP CIP2A CIRBP CIT CITED2 CKAP2 CKAP2L CKAP5 CKS1B CKS2 CLCN3 CLDND1 CLEC12A CLEC17A CLGN CLK1 CLNS1A CLPTM1L CLSPN CLTA CLVS2 CMSS1 CNBP CNIH1 CNN2 CNOT6L CNOT7 CNP CNPY2 CNPY3 CNR2 COA3 COA4 COMMD1 COMMD2 COMMD3 COMMD4 COMMD5 COPS2 COQ10B CORO1A COTL1 COX17 COX4I1 COX5A COX5B COX6A1 COX6C COX7A2 COX7A2L COX7B COX7C COX8A COXFA4L3 CPE CPEB4 CPNE1 CPPED1 CPSF2 CPSF6 CREB1 CREB3 CREB3L2 CREBRF CREBZF CRELD2 CREM CRIPT CRLF3 CSE1L CSK CSNK1A1 CSPP1 CST3 CSTB CTCF CTDSP1 CTNNBL1 CTSA CTSC CTSH CTSS CTSZ CUEDC2 CUTA CUX1 CWC15 CXCR4 CXXC1 CYB561A3 CYB5B CYBA CYBB CYBC1 CYC1 CYCS CYFIP2 CYLD CYP51A1 CYRIB CYSLTR1 CYTH1 CYTIP DAD1 DAP3 DAPP1 DARS1 DAZAP1 DAZAP2 DBI DBNL DCAF8 DCK DCP2 DCTN2 DCUN1D1 DCUN1D5 DDIT3 DDIT4 DDOST DDT DDX1 DDX17 DDX18 DDX21 DDX23 DDX24 DDX27 DDX39A DDX39B DDX3X DDX3Y DDX46 DDX5 DDX50 DDX6 DENND2D DEPDC1 DEPDC1B DERL1 DERL3 DFFB DGKZ DHRS3 DHX15 DHX9 DIABLO DIAPH3 DIPK1A DKC1 DKKL1 DLGAP5 DMAC2 DNAAF10 DNAJA1 DNAJB1 DNAJB4 DNAJB9 DNAJC1 DNAJC10 DNAJC15 DNAJC19 DNAJC2 DNAJC3 DNAJC8 DNAJC9 DNASE2 DNMT1 DNMT3A DNPH1 DOCK2 DOK3 DPM2 DPY30 DRAM2 DRG1 DTNBP1 DTX2 DTYMK DUSP1 DUSP2 DUSP4 DUSP5 DUSP6 DUT DYNC1I2 DYNLL1 DYRK1A DYRK3 E2F2 E2F8 EAF2 EAPP EBF1 EBI3 EBNA1BP2 ECH1 ECHS1 ECPAS ECT2 EDEM1 EDEM2 EDF1 EEF1AKMT1 EEF1B2 EEF1D EEF2 EGFL8 EGR1 EHD3 EIF1 EIF1AX EIF1B EIF2AK3 EIF2S1 EIF2S2 EIF3A EIF3B EIF3D EIF3E EIF3F EIF3H EIF3I EIF3K EIF3L EIF4A1 EIF4A2 EIF4A3 EIF4B EIF4E EIF4EBP1 EIF4G1 EIF4G2 EIF4H EIF5B ELAVL1 ELF1 ELK3 ELK4 ELL2 ELL3 ELMO1 ELOC ELOF1 ELOVL1 EMC8 EMC9 EMD EMG1 EML4 EMP3 ENO1 ENSA ENTPD1 EPB41 EPC1 EPRS1 EPS15 EPS15L1 EPSTI1 ERGIC1 ERGIC2 ERH ERLEC1 ERP29 ERP44 ESCO1 ESCO2 ESD ESF1 ETF1 ETFA ETFB ETS1 ETS2 EVL EWSR1 EXO1 EXOSC1 EXOSC4 EXOSC5 EXOSC8 EZH2 EZR FAABTP FAAP24 FABP3 FABP5 FABP6 FADD FADS3 FAM110A FAM120A FAM162A FAM219B FAM32A FAM3C FAM43A FAM76A FAM76B FANCD2 FANCI FAXDC2 FBL FBXO39 FBXO5 FBXW11 FCER2 FCF1 FCGRT FCHSD2 FCMR FCRL1 FCRL3 FCRL4 FCRLA FDFT1 FDX1 FERMT3 FES FGD2 FGR FH FHIP2A FIBP FICD FKBP11 FKBP3 FKBP4 FKBP8 FNBP4 FNDC3A FOS FOSL2 FOXO1 FSAF1 FTL FUNDC2 FUS FUT8 FXR1 FZR1 G2E3 G3BP1 G3BP2 GABARAP GABARAPL2 GADD45A GADD45B GAPDH GAPVD1 GCC2 GCHFR GCK GCN1 GCSAM GDI1 GDI2 GGNBP2 GHITM GID8 GINM1 GINS2 GIT2 GLA GLIPR1 GLRX3 GM2A GMFG GMNN GMPS GNAI2 GNB2 GNG2 GNL3 GOLGA4 GOLGB1 GOLM1 GON7 GOT2 GP2 GPANK1 GPATCH4 GPD1 GPI GPN3 GPR137B GPR174 GPR18 GPR183 GPR82 GPSM2 GPSM3 GPX1 GPX4 GRAMD2B GRAP GRB2 GRHPR GRK2 GRWD1 GSE1 GSPT1 GSR GSTO1 GTF2A1 GTF2F2 GTF2IRD1 GTPBP4 GUCY1B1 GUK1 GYG1 GYPC H1-3 H1-4 H2AC11 H2AC20 H2AC4 H2AZ1 H2AZ2 H3-3A H3-3B HADH HADHA HADHB HAUS1 HCK HCLS1 HDAC1 HDAC2 HDGF HDIP1 HDLBP HELLS HERPUD1 HES1 HES4 HES6 HEXB HHEX HIGD2A HIKESHI HINT1 HIP1R HLA-DOB HLA-DRA HLTF HM13 HMCES HMGA1 HMGB2 HMGCS1 HMGN2 HMGN3 HMGN4 HMMR HNRNPA1 HNRNPC HNRNPD HNRNPDL HNRNPH1 HNRNPH2 HNRNPH3 HNRNPK HNRNPM HNRNPR HNRNPU HP1BP3 HPF1 HSBP1 HSD11B1L HSD17B10 HSP90AA1 HSP90AB1 HSPA13 HSPA14 HSPA4 HSPA4L HSPA5 HSPA8 HSPA9 HSPB1 HSPBP1 HSPD1 HSPE1 HSPH1 HTATIP2 HUS1 HVCN1 HYCC1 HYLS1 HYOU1 HYPK ICAM1 ICAM2 ID1 ID2 ID3 IDH2 IDH3A IDO1 IER5 IFI30 IFI44L IFI6 IFIH1 IFITM3 IFNGR1 IFNGR2 IFRD1 IGSF8 IK IKZF2 IKZF3 IKZF5 IL10 IL10RA IL10RB IL21R IL4I1 IL6R ILF2 ILF3 ILKAP IMP4 IMPDH1 INCENP ING2 INPP5D INSIG1 IPO5 IPO7 IQGAP1 IRAG2 IRF1 IRF2 IRF2BP2 IRF3 IRF4 IRF5 IRF7 IRF8 ISG15 ISG20 ITGA4 ITGB1 ITGB2 ITGB7 ITM2A ITM2B ITM2C ITPA ITPR2 ITSN2 IVNS1ABP IWS1 JAK1 JAK3 JARID2 JCHAIN JMJD1C JOSD1 KARS1 KAT8 KATNA1 KCTD20 KDELR1 KDELR2 KDM1B KDM6B KDSR KHDRBS1 KHSRP KIAA0040 KIAA0586 KIF11 KIF15 KIF18A KIF20A KIF20B KIF22 KIF2A KIF2C KIF4A KIFC1 KLF10 KLF11 KLF13 KLF2 KLHL15 KLHL24 KLK5 KMT2E KMT5A KNSTRN KPNA2 KPNB1 KRCC1 KRR1 KRTCAP2 KXD1 LACTB LAMP2 LAMP3 LAMTOR2 LAMTOR5 LAP3 LAPTM4A LAPTM5 LARS1 LASP1 LAT2 LBH LBR LCK LCP1 LENG1 LENG8 LEPROTL1 LFNG LGALS3BP LGMN LHPP LIG1 LIG3 LIMD2 LIN7C LMAN1 LMAN2 LMNA LMNB1 LMTK2 LNPEP LONP2 LRCH4 LRP10 LRPAP1 LRRC59 LSM12 LSM14A LSM2 LSM3 LSM6 LSM7 LSM8 LSP1 LTB LY75 LY86 LY9 LY96 LYAR LYN M6PR MACROH2A1 MAD2L1 MAD2L2 MAEA MAFF MAGT1 MAK16 MALT1 MAN2A1 MANF MAP1LC3A MAP2K1 MAP2K3 MAP3K1 MAP4K1 MAP4K4 MAPK1 MAPK4 MAPRE2 MAST4 MAZ MBD2 MBD4 MBIP MBNL1 MBNL3 MBOAT2 MCL1 MCM10 MCM2 MCM3 MCM4 MCM5 MCM6 MCM7 MCPH1 MCRIP2 MCUR1 MDFIC MDH1 MDH2 MDM4 MEA1 MEAF6 MED11 MED13L MED21 MED25 MED30 MED4 MED7 MEF2A MEF2B MEF2C MELK MESD METAP2 METTL21A METTL26 METTL9 MFAP1 MFF MGAT1 MGAT4A MGMT MGST1 MGST3 MICAL1 MICOS10 MICOS13 MICU1 MID1IP1 MIER1 MIF MILR1 MIS18A MIS18BP1 MISP3 MKKS MLEC MLLT10 MNAT1 MND1 MNDA MNS1 MOB1A MOB4 MORF4L1 MORF4L2 MOSPD3 MOV10 MPDU1 MPHOSPH6 MPHOSPH8 MPHOSPH9 MPV17L2 MRPL10 MRPL11 MRPL12 MRPL17 MRPL18 MRPL19 MRPL20 MRPL22 MRPL24 MRPL27 MRPL34 MRPL37 MRPL39 MRPL4 MRPL40 MRPL43 MRPL45 MRPL49 MRPL51 MRPL55 MRPL57 MRPS11 MRPS12 MRPS14 MRPS15 MRPS18B MRPS18C MRPS23 MRPS24 MRPS25 MRPS26 MRPS28 MRPS31 MRPS5 MRPS6 MRTO4 MS4A1 MSH2 MSH6 MSI2 MSMO1 MSN MT-ATP6 MT-CO1 MT-CO2 MT-CO3 MT-CYB MT-ND1 MT-ND2 MT-ND3 MT-ND4 MT-ND4L MT-ND5 MTA2 MTARC2 MTCH1 MTDH MTF2 MTFR2 MTHFD1 MTHFD2 MTMR12 MTPN MTSS1 MUTYH MX2 MXD3 MYBBP1A MYBL1 MYBL2 MYCBP2 MYDGF MYG1 MYL6 MYO1G MYO5A MZB1 MZT1 NAA10 NAA15 NAA16 NAA20 NAA38 NAAA NABP1 NACC1 NANS NAP1L1 NAP1L4 NAPSA NARS1 NASP NBN NCAPD2 NCAPD3 NCAPG NCAPG2 NCAPH NCAPH2 NCF1 NCF4 NCKAP1L NCOA7 NDC80 NDE1 NDFIP1 NDUFA1 NDUFA10 NDUFA11 NDUFA13 NDUFA6 NDUFA8 NDUFA9 NDUFAF2 NDUFAF4 NDUFB10 NDUFB11 NDUFB2 NDUFB4 NDUFB6 NDUFB7 NDUFB8 NDUFB9 NDUFC1 NDUFC2 NDUFS3 NDUFS4 NDUFS5 NDUFS6 NDUFS7 NDUFS8 NDUFV1 NDUFV2 NDUFV3 NEDD8 NEIL1 NEK1 NEK2 NEK7 NFKB2 NFKBIA NFKBID NFKBIE NFKBIZ NFYB NIBAN1 NIBAN3 NIFK NIN NIP7 NIPBL NKG7 NKIRAS1 NLK NME1 NME2 NMI NMRK2 NOC3L NOL7 NOL8 NOLC1 NONO NOP10 NOP53 NOP56 NOP58 NOPCHAP1 NOTCH2 NPM1 NPM3 NR3C1 NR4A1 NR4A2 NR4A3 NREP NRM NSD2 NSD3 NSUN2 NSUN5 NT5C NT5C2 NT5DC2 NTAN1 NUAK2 NUB1 NUCB1 NUCKS1 NUCLEOLIN NUDC NUDCD2 NUDT1 NUDT21 NUF2 NUFIP2 NUMA1 NUP43 NUP50 NUPR1 NXT1 NXT2 OARD1 OAS2 OAZ1 OAZ2 OCIAD1 ODC1 ODF2 OGA OGFOD3 OPTN ORAI3 ORC1 ORC6 OSBPL1A OSBPL8 OSER1 OSGEP OSTF1 OTUB1 OVGP1 P2RY10 P4HB PABPC1 PABPN1 PACC1 PACSIN2 PAFAH1B1 PAFAH1B3 PAIP2 PAK1IP1 PAK2 PARK7 PARP1 PARP12 PARP14 PARP2 PARPBP PATL1 PAX5 PBK PBRM1 PBXIP1 PCBD1 PCBP2 PCED1B PCF11 PCLAF PCM1 PCMT1 PCNA PDAP1 PDCD10 PDCD4 PDCD5 PDE4B PDGFD PDHB PDIA3 PDIA4 PDIA5 PDIA6 PDK3 PDS5B PEA15 PECR PFDN1 PFDN2 PFDN4 PFKFB3 PFKP PFN1 PGK1 PGRMC1 PHACTR1 PHACTR3 PHAX PHB1 PHB2 PHF5A PHF6 PHGDH PHIP PHLDA2 PIAS2 PIGK PIH1D1 PIK3AP1 PIK3CG PIK3IP1 PIK3R1 PIM1 PIM2 PIM3 PIMREG PIN1 PIN4 PIP4K2A PKIA PKM PKMYT1 PLAAT3 PLAC8 PLD4 PLEK PLEKHA1 PLEKHA2 PLEKHF2 PLIN2 PLOD3 PLP2 PMAIP1 PMEPA1 PML PNISR PNN PNP PNRC1 PNRC2 POC1A POC1B POC5 POLD1 POLD2 POLD3 POLE3 POLE4 POLG POLH POLM POLR1C POLR1D POLR1G POLR1H POLR2D POLR2E POLR2F POLR2G POLR2K POMP POP7 POU2AF1 POU2F2 PPA2 PPIB PPID PPIF PPIG PPIH PPIL1 PPM1G PPOX PPP1CC PPP1R12A PPP1R15A PPP1R15B PPP1R18 PPP2CA PPP2R5A PPP4C PPP4R2 PPP4R3B PPP5C PRDM1 PRDX2 PRDX3 PRDX4 PRDX5 PRDX6 PRELID1 PRIM2 PRKAR1A PRKCB PRKCD PRKD3 PRMT1 PRNP PRPF19 PRPF3 PRPF31 PRPF40A PRPS1 PRR11 PRRC2C PRRT1B PRXL2A PSAP PSENEN PSIP1 PSMA3 PSMA4 PSMA6 PSMA7 PSMB1 PSMB10 PSMB2 PSMB3 PSMB4 PSMB6 PSMB7 PSMB8 PSMC1 PSMC3 PSMC3IP PSMC6 PSMD1 PSMD12 PSMD13 PSMD14 PSMD2 PSMD6 PSMD7 PSME1 PSME3 PSMG3 PSRC1 PTBP1 PTBP3 PTGER4 PTGES3 PTMA PTP4A1 PTP4A2 PTPMT1 PTPN1 PTPN18 PTPN6 PTPRC PTPRCAP PUF60 PUM3 PXK PYCARD PYCR1 RAB1A RAB2A RAB35 RAB4A RAB8A RABAC1 RABEP1 RABGAP1 RABGEF1 RAC2 RACGAP1 RACK1 RAD1 RAD17 RAD21 RAD23A RAD51 RAD51AP1 RAD54L RALBP1 RALGPS2 RALY RAN RANBP1 RANBP6 RANGAP1 RAP1A RAP1B RAP1GDS1 RAPGEF5 RARS1 RASA3 RASAL2 RASAL3 RASGRP1 RASGRP2 RASGRP3 RASSF2 RASSF4 RBBP4 RBBP5 RBBP6 RBBP7 RBM14 RBM15 RBM17 RBM38 RBM39 RBM42 RBM8A RBMX RBX1 RCC2 RCL1 RCN2 RCSD1 REEP3 REEP4 REEP5 REL RER1 RESF1 RETREG1 REV1 REX1BD REXO2 RFC1 RFC2 RFC3 RFC4 RFC5 RFTN1 RFXANK RGCC RGS1 RGS13 RGS16 RGS18 RGS19 RGS2 RHNO1 RHOA RHOG RHOH RIDA RIF1 RILPL2 RIN3 RMI2 RNASEH2A RNASEH2B RNASEH2C RNF144A RNF146 RNF181 RNF19A RNF26 RNF4 RNF44 RNF7 RNF8 RNH1 RNPEP RNPS1 ROCK1 RP2 RPA2 RPA3 RPF2 RPIA RPL10 RPL10A RPL11 RPL17-C18orf32 RPL22 RPL23 RPL26 RPL26L1 RPL27 RPL3 RPL34 RPL35 RPL36AL RPL37 RPL39 RPL5 RPL6 RPL7 RPL7A RPL7L1 RPL9 RPLP0 RPLP2 RPN1 RPN2 RPP21 RPRD1A RPRD1B RPS10-NUDT3 RPS11 RPS12 RPS13 RPS14 RPS15 RPS16 RPS17 RPS18 RPS19BP1 RPS20 RPS21 RPS23 RPS26 RPS27 RPS3A RPS4X RPS5 RPS6 RPS9 RPSA RRBP1 RRM2B RRP15 RSBN1L RSL1D1 RSL24D1 RSRC2 RSRP1 RTCB RTF1 RTF2 RTN4 RTRAF RUNX3 RUVBL1 RUVBL2 S100A10 S1PR1 S1PR2 SAE1 SAFB SAFB2 SAMD9 SAMM50 SAMSN1 SAP18 SAR1B SARAF SARNP SASH3 SASS6 SAT1 SBNO1 SC5D SCAF11 SCAND1 SCG5 SCIMP SDC1 SDCBP SDF2L1 SDF4 SDHAF2 SDHB SDHC SDHD SEC11C SEC13 SEC24A SEC61A1 SEC61B SEC61G SEC62 SELENOF SELENOH SELENOS SELENOT SELL SEMA4D SEPTIN1 SEPTIN11 SEPTIN6 SEPTIN7 SERBP1 SERINC3 SERP1 SERPINB9 SERPINE2 SERPINI1 SERTAD1 SESN3 SETD2 SF3A3 SF3B1 SF3B2 SF3B5 SF3B6 SFPQ SFT2D1 SGK1 SGO1 SGO2 SH2D3C SH3BGRL SH3BGRL3 SH3BP5 SH3KBP1 SHCBP1 SHISA5 SIAH1 SIGIRR SIL1 SINHCAF SIT1 SIVA1 SKA2 SKAP1 SKIC8 SKIL SKP1 SLA SLAMF7 SLBP SLC15A2 SLC17A9 SLC1A4 SLC1A5 SLC20A1 SLC25A3 SLC25A36 SLC25A5 SLC25A6 SLC29A1 SLC2A6 SLC35B1 SLC38A2 SLC3A2 SLC41A2 SLC44A1 SLC44A2 SLC46A3 SLC4A7 SLC50A1 SLC5A10 SLC66A3 SLIRP SLTM SLU7 SMAP1 SMAP2 SMARCA2 SMARCA4 SMARCA5 SMARCB1 SMARCE1 SMC1A SMC2 SMC3 SMC4 SMC6 SMCHD1 SMDT1 SMIM14 SMIM26 SMIM7 SMNDC1 SNAPC1 SNAPIN SND1 SNF8 SNRNP200 SNRNP25 SNRNP40 SNRPA1 SNRPC SNRPD1 SNRPD3 SNRPE SNRPF SNRPN SNU13 SNW1 SNX10 SNX2 SNX22 SNX29 SNX3 SNX6 SOD1 SOD2 SON SORL1 SP110 SPC24 SPCS1 SPCS3 SPDL1 SPI1 SPOCK2 SPRING1 SPTBN1 SPTSSA SQLE SQSTM1 SREBF2 SREK1 SRGN SRI SRP14 SRP19 SRP54 SRPK1 SRPRA SRPRB SRRM1 SRRM2 SRRT SRSF10 SRSF11 SRSF2 SRSF4 SRSF5 SRSF6 SRSF7 SRSF9 SS18 SSB SSR1 SSR2 SSR3 SSR4 SSRP1 SSX2IP ST6GAL1 ST6GALNAC4 STAG2 STAP1 STARD3NL STAT1 STIP1 STK17B STK26 STK38 STK4 STMN1 STOML2 STRAP STRBP STT3A STT3B STX11 STX7 STXBP2 STXBP3 SUCLG1 SUDS3 SUGT1 SUMO1 SUMO2 SUN2 SUPT16H SUPT4H1 SURF2 SURF4 SUSD3 SUSD6 SUZ12 SVIL SWAP70 SYK SYNCRIP SYNE2 SYNGR2 SYS1 SYVN1 TAF13 TAF15 TAF1D TAF2 TAF7 TAF9 TAGAP TALDO1 TAMM41 TAOK3 TAP1 TAPBP TAX1BP1 TBCA TBCC TBL1XR1 TCEA1 TCF19 TCF3 TCF4 TCF7 TCIRG1 TCP1 TECR TENT5C TERF1 TERF2IP TEX30 TFAM TFDP1 TFDP2 TFEB TGFB1 TGIF1 TGIF2 TGIF2-RAB5IF THEMIS2 THOC1 THOC5 THOC7 THRAP3 THUMPD1 THY1 THYN1 TIMM10 TIMM13 TIMM17B TIMM50 TIMM8A TIMM8B TIMM9 TIPARP TIPIN TJP1 TK1 TKFC TKT TLE4 TLE5 TLN1 TM2D2 TM9SF2 TMA16 TMA7 TMBIM1 TMBIM6 TMC6 TMCO1 TMED10 TMED5 TMED7 TMED9 TMEM11 TMEM123 TMEM126A TMEM131 TMEM131L TMEM134 TMEM154 TMEM160 TMEM163 TMEM165 TMEM242 TMEM243 TMEM255B TMEM258 TMEM263 TMEM38B TMEM59 TMEM60 TMEM9 TMPO TMSB10 TMX4 TNF TNFAIP8 TNFRSF13B TNFRSF13C TNFRSF17 TNFRSF1B TNFRSF21 TNFSF10 TNIP1 TNPO2 TNRC6B TOB1 TOB2 TOGARAM1 TOMM34 TOMM40 TOMM7 TOP2A TOPBP1 TOPORS TOR4A TP53 TP53I11 TPI1 TPM3 TPM4 TPR TPRKB TPST1 TPST2 TPT1 TPX2 TRA2A TRA2B TRAF3IP3 TRAF4 TRAF5 TRAM1 TRAM2 TRAPPC4 TRAT1 TRIB1 TRIB2 TRIM22 TRIM28 TRIM38 TRIM59 TRMT112 TROAP TRPV2 TSC22D3 TSLIG1 TSN TSPAN13 TSPAN14 TSPAN3 TSPAN31 TSPO TSR1 TTC14 TTC39C TTC9C TTK TTLL12 TUBA1B TUBA4A TUBB TUBB2B TUBB4B TUBG1 TUFM TUT4 TVP23C TWF2 TXN2 TXNDC11 TXNDC17 TXNDC5 TXNIP TYMS TYROBP TYW3 U2AF2 U2SURP UAP1 UBAC2 UBALD2 UBB UBC UBE2B UBE2C UBE2D2 UBE2D3 UBE2G1 UBE2J1 UBE2K UBE2L6 UBE2S UBE2T UBE2V1 UBE2V2 UBE3A UBE4A UBL3 UBLCP1 UBR7 UBXN1 UCHL3 UCHL5 UCK1 UCK2 UCP2 UFD1 UFM1 UGCG UGDH UHRF1 UIMC1 UNC119 UNC50 UNG UPF3B UQCC2 UQCC3 UQCC4 UQCR10 UQCRC1 UQCRC2 UQCRQ USF1 USO1 USP1 USP6NL USP7 USP8 UTP11 UTP3 UTRN UXT VAMP8 VARS1 VASP VCP VDAC3 VEZF1 VIM VMA22 VMP1 VOPP1 VPREB1 VPS13C VPS29 VPS36 VPS37B VPS4B VRK1 VTA1 WAPL WAS WASF2 WASHC3 WASHC4 WDR1 WDR41 WDR43 WDR48 WDR5 WDR76 WDR77 WDR82 WFDC2 WSB1 WTAP XBP1 XPA XPO1 XTBD1 YAF2 YBX3 YEATS4 YIPF5 YJU2 YKT6 YPEL2 YPEL3 YPEL5 YTHDC1 YTHDF2 YWHAB YWHAH YWHAQ YWHAZ YY1 ZBTB10 ZBTB18 ZBTB38 ZBTB44 ZBTB45 ZC3H12A ZC3H12D ZC3H13 ZC3H14 ZC3H15 ZDHHC20 ZDHHC9 ZFAND2A ZFAND2B ZFAND5 ZFP36 ZFP36L1 ZFP36L2 ZMAT5 ZNF146 ZNF207 ZNF277 ZNF318 ZNF367 ZNF395 ZNF580 ZNF70 ZNF75D ZNF800 ZNHIT1 ZNRF1 ZP3 ZRANB2 ZWILCH

Column: LSA-2022-01442_TableS7.xlsx-cluster_DGE-gene
Genes (2024): A1CF A4GALT ABCA5 ABCC5 ABCG1 ABHD2 ACADM ACADS ACADVL ACE2 ACKR3 ACKR5 ACO2 ACOT7 ACP1 ACP2 ACP5 ACSL4 ACSS1 ACSS2 ACSS3 ACTA2 ACTC1 ACTG1 ACTG2 ACTN1 ACTR6 ACVRL1 ACYP1 ADAMDEC1 ADAMTS1 ADAMTS12 ADAMTS4 ADAMTS5 ADAMTS9 ADD3 ADGRG7 ADGRL2 ADGRL4 ADIRF ADM ADORA2A ADTRP AEBP1 AFAP1L1 AGA AGFG2 AGMAT AGPAT2 AGPS AGR2 AGT AHCY AHI1 AIDA AIG1 AIMP1 AIP AKAP12 AKAP9 AKR1A1 AKR1B1 AKR1E2 AKR7A2 ALDH1A1 ALDH1A3 ALDH1B1 ALDH2 ALDOB ALS2CL AMN ANG ANGPT2 ANGPTL4 ANKRD12 ANKRD22 ANKRD40CL ANKS4B ANO9 ANPEP ANTXR1 ANTXR2 ANXA1 ANXA13 ANXA2 ANXA4 ANXA5 AOC1 AP1M2 AP1S1 APOA4 APOBEC1 APOE APOLD1 APP APPL2 APRT AQP11 ARAP3 AREG ARF4 ARF6 ARHGAP15 ARHGAP18 ARHGAP29 ARHGAP5 ARHGDIB ARHGEF10L ARHGEF12 ARHGEF16 ARHGEF38 ARID5A ARID5B ARL13B ARL3 ARL4A ARL6IP1 ARL6IP5 ARMC10 ARMCX3 ARNT ARPC1B ARPC2 ARRDC3 AS3MT ASAP1 ASL ASNS ASRGL1 ASS1 ATF3 ATF4 ATG4D ATL3 ATM ATOX1 ATP10B ATP1A1 ATP1B1 ATP2A2 ATP2A3 ATP2B1 ATP2B4 ATP5F1A ATP5F1C ATP5F1D ATP5F1E ATP5IF1 ATP5MC1 ATP5MC3 ATP5ME ATP5MK ATP5PB ATP5PF ATP5PO ATP8B1 ATRX AURKAIP1 AVPI1 AXL B2M B3GNT8 B3GNT9 B4GAT1 BAD BAG1 BAIAP2L1 BAIAP2L2 BAMBI BBX BCAM BCAP29 BCAR3 BCAS1 BCL2L14 BCL2L15 BDH2 BDKRB2 BEX1 BEX3 BGN BKGD BLNK BMP1 BMP4 BMP5 BMP6 BNIP5 BOK BOLA3 BPHL BPNT1 BRI3 BRI3BP BSPRY BST2 BTF3 BTG1 BTG2 BTNL2 C11orf58 C11orf86 C12orf57 C1QTNF1 C1QTNF2 C1QTNF6 C1R C1S C1orf115 C1orf116 C1orf21 C1orf210 C3 C3orf85 C4A C4BPA C5 C5orf24 C6orf52 C7 CA13 CA8 CACYBP CALCRL CALD1 CALM1 CALM3 CALML4 CALU CAMK2N1 CANX CAPN5 CAPN9 CAPNS1 CAPRIN1 CAPZA2 CAPZB CASP1 CASP3 CASP6 CASP7 CAV1 CAV2 CAVIN1 CAVIN2 CAVIN3 CBLC CBLIF CBX6 CCDC120 CCDC142 CCDC3 CCDC50 CCDC68 CCDC88A CCL11 CCL19 CCL2 CCL20 CCL21 CCL26 CCL5 CCN1 CCN2 CCN3 CCND1 CCNI CCNL1 CCPG1 CCSER2 CCT2 CCT3 CCT4 CCT7 CD2 CD320 CD34 CD3E CD3G CD40 CD52 CD63 CD74 CD81 CD82 CD93 CD99 CDA CDC26 CDC42EP3 CDC42EP5 CDCP1 CDH1 CDH11 CDH13 CDH17 CDH5 CDHR2 CDHR5 CDK4 CDKL1 CDKN1C CDKN2B CDKN3 CDS1 CDX2 CEBPB CEBPG CER1 CETN3 CFAP90 CFD CFL1 CFL2 CFP CFTR CGGBP1 CGREF1 CH25H CHCHD10 CHCHD5 CHD3 CHGA CHGB CHMP4B CHMP4C CHP1 CHP2 CHPT1 CHST15 CHST4 CHST9 CIART CIB1 CIDEA CIDEB CISH CLCA1 CLDN11 CLDN2 CLDN3 CLDN4 CLDND1 CLEC11A CLEC14A CLEC3B CLIC2 CLIC4 CLINT1 CLMP CLPS CLRN3 CLTA CLU CMBL CMTM8 CNBP CNDP2 CNIH4 CNN1 CNN2 CNN3 COA3 COL14A1 COL15A1 COL16A1 COL18A1 COL1A1 COL1A2 COL23A1 COL28A1 COL3A1 COL4A2 COL5A2 COL5A3 COL6A3 COL8A1 COLEC12 COMMD6 COMTD1 COQ9 CORO1A CORO1C CORO2A COTL1 COX4I1 COX5A COX5B COX6A1 COX6C COX7A2 COX7B COX7C COX8A COXFA4L3 CPD CPE CPED1 CPNE3 CPO CRACR2B CREB3L1 CREB3L2 CREB3L4 CREBZF CRIM1 CRIP2 CRISPLD2 CRTAP CRYAB CRYL1 CRYZ CSDE1 CSRP1 CST3 CSTA CSTB CTH CTNNBIP1 CTSA CTSB CTSC CTSD CTSF CTSV CTSW CUEDC2 CWF19L2 CXCL10 CXCL12 CXCL14 CXCL8 CXCL9 CYB5A CYBRD1 CYC1 CYCS CYGB CYP2S1 CYP51A1 CYP7B1 CYRIA CYSLTR2 DAB2 DAO DBNDD2 DCBLD1 DCLK1 DCN DDAH2 DDC DDT DDX1 DDX17 DDX21 DDX3X DDX5 DEGS1 DEGS2 DENND2D DES DGAT1 DGAT2 DHCR24 DHCR7 DHDH DHRS1 DHRS11 DHRS3 DHRS9 DHX32 DIAPH2 DIPK1B DKK3 DLC1 DLL1 DLST DNAJA1 DNAJB1 DNAJB4 DNAJC10 DNAJC22 DNPEP DOCK4 DOCK6 DOCK9 DPEP1 DPH5 DPP4 DPT DPYSL2 DPYSL3 DQX1 DSC3 DSG2 DSP DTNA DTX3 DUSP1 DUSP10 DUSP5 DUT DYNC1I2 DYNLL1 DYNLT3 DYRK2 DYRK3 EBF1 EBPL ECHDC2 ECHS1 ECI2 ECM1 ECM2 EDIL3 EDN1 EDNRB EEF1B2 EEF1D EEF2 EFCC1 EFEMP1 EFEMP2 EFHD2 EGFL7 EGR1 EHD2 EHF EIF1 EIF1AX EIF2AK3 EIF3A EIF3E EIF3F EIF3H EIF4A2 EIF4EBP2 EIF4G1 EIF4G2 ELAPOR1 ELF3 ELK3 ELOVL6 EMCN EMID1 EMILIN1 EMP1 EMP2 EMP3 ENG ENHO ENPEP ENPP6 ENTPD5 ENTPD6 ENTPD8 EPB41L2 EPB41L3 EPB41L4B EPCAM EPHA2 EPHB4 EPHX1 EPHX2 EPS8L2 EPS8L3 ERBB3 EREG ERG ERH ERICH4 ERN2 ERP29 ERRFI1 ESAM ESD ESRP1 ESRRA ETFA ETFB ETHE1 ETNK1 ETS1 ETV3 EVA1B EXT1 EZR F2R F2RL1 F3 FABP1 FABP2 FABP3 FABP5 FABP6 FAM110C FAM110D FAM120A FAM131C FAM162A FAM167B FAM171A1 FAM177A1 FAM177B FAM234A FAM3B FAM3C FAM3D FAM43A FBL FBLN1 FBLN5 FBP1 FBP2 FBXO32 FBXO34 FBXO48 FBXO6 FCGRT FCN2 FDFT1 FERMT1 FERMT2 FGFBP1 FGFR1 FGFR3 FGL2 FH FHIP2A FHL3 FILIP1 FILIP1L FKBP10 FKBP11 FKBP14 FKBP7 FKBP9 FLI1 FLNA FLNB FLOT1 FLOT2 FLRT2 FLRT3 FLT3LG FMC1 FMNL3 FNBP1 FNDC3A FNDC3B FNTA FOLR1 FOS FOXA1 FOXA3 FOXF1 FOXF2 FOXN3 FRK FRMD6 FSCN1 FSD1L FSTL1 FSTL3 FTL FUCA2 FUOM FUT2 FXR1 FXYD1 FXYD6 FYN FZD4 FZD5 GABARAP GABARAPL1 GABARAPL2 GABRD GADD45A GADD45B GAL3ST1 GALE GALM GALNT1 GALNT18 GALNT3 GALNT6 GALNT7 GAPDH GARRE1 GASK1B GAST GATA6 GBA2 GBA3 GCC2 GCHFR GCNT1 GCNT3 GEM GFOD2 GFPT1 GFUS GGACT GGT5 GJA1 GJA4 GJC1 GLOD5 GLRX2 GLS GLUD1 GLUL GMDS GMFG GMPR GNA11 GNAI2 GNB1 GNB2 GNB4 GNE GNG11 GOLM1 GOLM2 GON7 GPA33 GPCPD1 GPD1 GPI GPM6A GPR160 GPRC5A GPRC5B GPSM3 GPX1 GPX2 GPX3 GPX7 GPX8 GRHPR GRK5 GRTP1 GSDMB GSDMC GSDMD GSN GSR GSTA2 GSTA4 GSTK1 GSTO1 GTF3C6 GUCA2A GUCA2B GUCY1A1 GUCY1B1 GYPC H3-3B HAAO HACD2 HADH HADHA HADHB HAPLN1 HBEGF HBP1 HDGF HDGFL3 HDHD3 HEPACAM2 HEPH HES2 HES6 HHEX HHIP HHLA2 HID1 HIGD2A HIKESHI HINT1 HK2 HKDC1 HLA-DRA HLTF HMGA1 HMGB2 HMGCR HMGCS1 HMGN3 HNF4A HNF4G HNRNPC HNRNPD HNRNPH1 HNRNPH3 HNRNPK HNRNPU HOXA5 HOXA7 HOXB9 HPGD HSD11B1L HSD11B2 HSD3B7 HSH2D HSP90AA1 HSP90AB1 HSPA13 HSPA8 HSPA9 HSPB1 HSPB6 HSPB8 HSPD1 HSPE1 HSPH1 HTATIP2 HTRA3 HYI ICA1 ICAM1 ICAM2 ID1 ID2 ID3 ID4 IDH2 IDH3A IDH3G IER3 IER5 IFI6 IFITM3 IFRD1 IFT46 IGF1 IGFBP2 IGFBP4 IGFBP5 IGFBP6 IGFBP7 IHH IKBIP IL13RA1 IL18 IL34 IL6ST IMMT ING2 INPP1 INSIG1 IPO11 IQGAP2 IRAG1 IRF1 IRF2BP2 IRF6 IRF7 ISG15 ISG20 ISX ISYNA1 ITGA1 ITGA5 ITGAV ITGB1 ITGB3 ITIH4 ITIH5 ITLN2 ITM2A ITM2B ITM2C ITPK1 ITPR3 ITPRID2 JAG1 JAK1 JAM2 JARID2 JKAMP KANK2 KANK3 KARS1 KBTBD3 KCNK1 KCNK5 KCNMB1 KCNQ1 KCNS3 KDELR1 KDELR2 KDELR3 KDF1 KDR KHK KIF21A KIT KLF2 KLF3 KLF5 KLHL23 KLHL5 KMT2E KRAS KRT14 KRT18 KRT20 KRT7 KRT8 KTN1 KXD1 LAD1 LAMA4 LAMB1 LAMC1 LAMC2 LAMP2 LAP3 LAPTM4A LAPTM4B LAPTM5 LARP4 LASP1 LAT2 LBH LCORL LCP1 LDB2 LDHD LDLR LDOC1 LEAP2 LEPROT LETM1 LGALS1 LGALS2 LGALS3 LGALS3BP LGALS4 LGMN LGR4 LHFPL1 LHFPL6 LIMA1 LIMCH1 LIMS2 LIPH LITAF LIX1L LMAN1 LMCD1 LMO7 LMOD1 LONP2 LOX LOXL1 LOXL2 LPIN2 LPL LPP LRATD2 LRG1 LRRC17 LRRC19 LRRC26 LRRC31 LRRC32 LRRC70 LRRC8C LSM3 LSM6 LSM7 LSR LTA4H LTB LTBP1 LTBP4 LUM LXN LY96 LYAR LYNX1 LYVE1 LYZ MAF MAGED1 MAK16 MAL2 MALL MAN1C1 MAOA MAOB MAP1B MAP1LC3A MAP1LC3B MAP2K2 MAP2K3 MAP4K2 MAP4K4 MAP4K5 MAP7 MAP7D1 MAPK13 MAPK3 MAPK6 MARCHF3 MARCKS MARVELD3 MAT2A MBNL2 MCEE MCF2L MCRIP2 MCU MCUB MDFI MDFIC MDH1 MDH2 ME2 MEF2A MEF2C MEIS2 MEP1B MESD MFAP2 MFAP4 MFGE8 MFHAS1 MFRP MFSD2A MFSD6L MGAM MGAT4A MGAT4B MGLL MGMT MGP MGST1 MGST2 MGST3 MICALL2 MICOS10 MICOS13 MID1 MIMS2 MINDY2 MISP MISP3 MKKS MKRN2OS MLEC MLPH MMD MMP11 MMP14 MMP19 MMP2 MMP28 MMP3 MMRN1 MOB1A MORF4L1 MOSPD1 MPC2 MPDZ MPP1 MPZL2 MRAS MRC1 MRGPRF MRPL11 MRPL12 MRPL20 MRPL22 MRPL27 MRPL37 MRPL40 MRPL55 MRPL58 MRPS12 MRPS14 MRPS15 MRPS26 MRPS28 MS4A12 MSL3 MSMB MSMO1 MSN MSRB1 MSRB3 MT-ATP6 MT-CO1 MT-CO2 MT-CO3 MT-CYB MT-ND1 MT-ND2 MT-ND3 MT-ND4 MT-ND4L MT-ND5 MT-ND6 MT1A MTDH MTF2 MTRES1 MTSS2 MTTP MXD1 MXRA8 MYCT1 MYH11 MYH14 MYL6 MYL9 MYLK MYO1A MYO1D MYO5C MYO6 MYO7B MYOF NAALADL1 NADSYN1 NAP1L1 NAPRT NAV1 NBL1 NCALD NCAM1 NCCRP1 NCOA1 NDFIP1 NDN NDNF NDP NDRG1 NDRG2 NDUFA1 NDUFA10 NDUFA11 NDUFA13 NDUFA6 NDUFA8 NDUFA9 NDUFAF3 NDUFB10 NDUFB11 NDUFB2 NDUFB6 NDUFB7 NDUFB8 NDUFB9 NDUFC1 NDUFC2 NDUFS3 NDUFS4 NDUFS5 NDUFS6 NDUFS7 NDUFS8 NDUFV1 NDUFV3 NECAB3 NEDD9 NEURL1 NEUROD1 NEXN NFAT5 NFATC2 NFE2L2 NFIA NFIB NFIC NFIL3 NFKBIZ NHERF1 NHERF2 NIBAN1 NICOL1 NID1 NID2 NIFK NIN NIT1 NKG7 NKTR NKX2-3 NLRP6 NME1 NME2 NOL4L NOL7 NOLC1 NOTCH1 NOVA1 NOXA1 NOXO1 NPC1L1 NPC2 NPDC1 NPM1 NPM3 NPNT NPR1 NPTN NR1D2 NR1H4 NR1I2 NR2F1 NR2F2 NR2F6 NR3C1 NR4A1 NREP NRP1 NRP2 NSDHL NT5C NT5E NTAN1 NTN4 NUCB1 NUCKS1 NUCLEOLIN NUDT22 NUPR1 NUS1 NXN OASL OAZ2 OCIAD1 OCIAD2 OCLN ODC1 OGFOD2 OLFM4 OSBPL9 OSMR OSR2 OTC OVOL1 OXCT1 P2RX1 P3H1 P4HA1 PABPC1 PAIP2 PAK1 PALM2AKAP2 PAM PAMR1 PAPSS2 PAQR8 PARD6B PARD6G PARK7 PARM1 PARP3 PCDH17 PCDH18 PCLAF PCMTD1 PCNA PCSK1 PCSK1N PCSK5 PDE2A PDE4B PDE9A PDGFC PDGFRB PDHB PDIA6 PDLIM3 PDLIM4 PDLIM7 PDXK PDZD11 PDZK1 PDZRN3 PEA15 PEAK1 PEAR1 PECAM1 PEPD PERP PFN2 PGCKA1 PGM1 PGM2 PGM5 PGP PGRMC1 PGRMC2 PHACTR2 PHB1 PHB2 PHLDA2 PIBF1 PIGR PIGT PIP4K2A PIP5K1B PKD2 PKIA PKIB PKIG PKP2 PKP3 PLA2G10 PLA2G12B PLAAT3 PLAC8 PLAC9 PLAGL2 PLAU PLAUR PLBD1 PLEK2 PLEKHO1 PLGRKT PLIN2 PLIN3 PLLP PLOD1 PLP2 PLPP1 PLS1 PLS3 PLSCR3 PLSCR4 PLVAP PLXDC2 PLXND1 PMAIP1 PMEPA1 PMP22 PNISR PNLIPRP2 PNP PNPO PNRC1 PNRC2 POF1B POFUT2 POLR1F POLR2E POLR2F POSTN PPA2 PPFIBP1 PPIB PPID PPIH PPP1R12A PPP1R12B PPP1R14A PPP1R15A PPP1R18 PPP1R1B PPP3CA PPP4C PRADC1 PRCP PRDX3 PRDX5 PRELID1 PRELID2 PRELP PRKAB2 PRKAR1A PRKCD PRKD3 PROCR PROM1 PROS1 PROX1 PRRG4 PRSS23 PRXL2A PSAP PSEN1 PSIP1 PSMA4 PSMA7 PSMB10 PSMB2 PSMB3 PSMB8 PSMB9 PSMD14 PSME1 PTBP3 PTCH1 PTGER4 PTGES PTGIS PTGR1 PTGS1 PTGS2 PTMA PTN PTPRB PTPRCAP PTPRF PTPRM PTX3 PXDN PYCARD PYCR1 PYGM QKI QSER1 QSOX1 RAB11B RAB17 RAB25 RAB26 RAB27A RAB27B RAB2B RAB31 RAB3B RAB5A RABAC1 RAC2 RACK1 RAMP2 RAMP3 RAN RANBP1 RANBP3L RAPGEFL1 RARB RARRES1 RARRES2 RASA1 RASA3 RASAL2 RASD1 RASGRP3 RASL11A RASL11B RASSF1 RASSF2 RASSF7 RASSF8 RASSF9 RBM39 RBM47 RBMS1 RBMS2 RBMS3 RBP1 RBP2 RBPJ RBPMS RBPMS2 RBX1 RCAN1 RCN3 RCSD1 RDH10 RDX REEP1 REEP3 REEP5 REG4 RETNLB RETREG1 RETSAT REXO2 RFTN1 RFTN2 RGCC RGS1 RGS16 RGS19 RGS2 RGS4 RHEB RHOA RHOD RHOJ RHOQ RHOV RHPN2 RIMS1 RIPOR1 RIT1 RNASEL RND1 RNF149 RNF180 RNF223 RNPEP ROBO4 ROCK1 RPL10 RPL10A RPL11 RPL17-C18orf32 RPL22 RPL23 RPL26 RPL27 RPL3 RPL34 RPL35 RPL36AL RPL37 RPL39 RPL5 RPL6 RPL7 RPL7A RPL9 RPLP0 RPLP2 RPS10-NUDT3 RPS11 RPS12 RPS13 RPS14 RPS15 RPS16 RPS17 RPS18 RPS20 RPS21 RPS23 RPS26 RPS27 RPS3A RPS4X RPS5 RPS6 RPS6KA1 RPS9 RPSA RRAD RRBP1 RSL1D1 RSRC2 RSU1 RTN4 RTRAF RUNX1T1 RUSC2 S100A1 S100A11 S100A14 S100A2 S100A6 S100G S1PR1 SACK1B SACK1E SACK1H SAG SAMD14 SAMD4A SAMD9 SAP18 SAR1A SASH1 SAT1 SCARB1 SCARB2 SCARF1 SCD SCG2 SCG5 SCGB3A1 SCIN SCMH1 SCML4 SCN1B SCN3A SCN3B SCP2 SDC1 SDC2 SDC3 SDC4 SDCBP SDCBP2 SDF4 SDHB SDHC SDHD SDSL SEC11A SEC62 SELENBP1 SELENOF SELENOH SELENOM SELENOS SEMA3D SEMA3F SEMA4B SEMA6D SEPTIN1 SEPTIN10 SEPTIN11 SEPTIN4 SEPTIN7 SERBP1 SERHL2 SERINC2 SERINC5 SERPINA1 SERPINB1 SERPINB5 SERPINB6 SERPINB9 SERPINE2 SERPINF1 SERPINF2 SERPING1 SERPINH1 SERTAD3 SETX SF3B5 SFRP1 SFRP5 SFT2D1 SFT2D2 SFTPD SFXN1 SGCD SGCE SGMS2 SGPP2 SGSM3 SH3BGR SH3BGRL SH3BGRL3 SH3BP5 SH3KBP1 SH3PXD2A SH3YL1 SHE SHISA5 SHROOM3 SI SIDT1 SIVA1 SKP1 SLC10A2 SLC12A4 SLC12A8 SLC13A1 SLC15A3 SLC17A9 SLC19A2 SLC1A1 SLC1A5 SLC22A17 SLC22A23 SLC25A1 SLC25A15 SLC25A24 SLC25A3 SLC25A33 SLC25A34 SLC25A5 SLC25A6 SLC26A6 SLC27A4 SLC28A2 SLC30A10 SLC35A2 SLC35B1 SLC35F2 SLC37A1 SLC38A11 SLC39A1 SLC39A10 SLC39A4 SLC39A5 SLC44A2 SLC44A4 SLC46A3 SLC4A4 SLC4A7 SLC50A1 SLC51A SLC51B SLC5A1 SLC5A12 SLC5A6 SLC5A8 SLC66A3 SLC67A1 SLC6A20 SLC6A8 SLC7A7 SLC7A9 SLC8A1 SLC9A2 SLCO2A1 SLIRP SLIT3 SLITRK6 SLK SLPI SMAD1 SMAD5 SMAD9 SMARCA1 SMC2 SMIM14 SMIM31 SMIM7 SMPD2 SMPD3 SMTN SNAI1 SNAI2 SNRK SNRNP25 SNRPD1 SNRPD3 SNRPE SNRPF SNRPN SNTB2 SNU13 SNX3 SOD1 SOD2 SOD3 SORBS1 SORD SORL1 SORT1 SOSTDC1 SOWAHA SOX18 SPAG8 SPAG9 SPARC SPARCL1 SPC24 SPDEF SPINK1 SPINK4 SPINT1 SPINT2 SPON2 SPP1 SPPL2A SPRED1 SPSB1 SPTLC2 SQSTM1 SREBF2 SREK1 SRGN SRPX SRSF10 SRXN1 SS18L2 SSB SSBP4 SSPN SSR2 SSR4 SSRP1 ST14 ST3GAL1 ST3GAL4 ST3GAL5 ST6GALNAC1 ST6GALNAC4 STAB1 STAP2 STARD10 STARD3NL STARD5 STIM2 STING1 STK39 STOM STRADB STT3B STX11 STX6 STXBP1 STXBP2 STXBP5L SUCLA2 SUCLG1 SUCLG2 SULT1B1 SUMO2 SUOX SVIL SYNCRIP SYNGR1 SYNPO2 SYT7 SYTL5 TAF1D TAGLN TAOK3 TAX1BP1 TBC1D20 TBCA TBX2 TC2N TCAF1 TCEA2 TCF21 TCF4 TCIM TCN1 TCN2 TCP1 TDP2 TEAD2 TEK TENT5A TERF1 TET1 TFF2 TFF3 TFPI TFPI2 TGFB1 TGFB1I1 TGFB2 TGFB3 TGFBR2 TGFBR3 TGM2 THBS1 THY1 TIE1 TIMM13 TIMM8A TIMP1 TIMP2 TIMP3 TINAG TIPE1 TIPE3 TJP3 TK1 TKFC TLDC2 TLE4 TLE5 TLN1 TM2D1 TM4SF1 TM4SF20 TM4SF4 TM4SF5 TM6SF1 TM6SF2 TMBIM1 TMC4 TMC5 TMED10 TMED9 TMEM123 TMEM125 TMEM139 TMEM150B TMEM150C TMEM171 TMEM176B TMEM236 TMEM263 TMEM45B TMEM47 TMEM50A TMEM52 TMEM54 TMEM59 TMEM61 TMEM63A TMEM88 TMEM92 TMEM98 TMF1 TMIGD1 TMPRSS2 TMSB10 TMX4 TNC TNFAIP2 TNFAIP3 TNFRSF1A TNFRSF21 TNFRSF6B TNFSF10 TNFSF15 TNN TOB1 TOGARAM1 TOM1L1 TOMM40 TOMM7 TOP2A TP53I11 TPM1 TPM2 TPM3 TPM4 TPP1 TPPP3 TPR TPRN TPST2 TPT1 TRAF4 TRAPPC4 TRAPPC6B TRIB1 TRIB2 TRIM15 TRIM40 TRIP6 TRMT112 TRPM4 TSC22D1 TSC22D3 TSFM TSHZ1 TSPAN1 TSPAN12 TSPAN13 TSPAN18 TSPAN2 TSPAN3 TSPAN4 TSPAN5 TSPAN9 TSPO TST TSTD1 TTC38 TTC39A TTLL7 TUBA1B TUBA4A TUBB TUBB2B TUBB6 TUFM TUFT1 TUT4 TXN2 TXNDC17 TXNIP TXNRD1 TYMS UAP1 UBALD2 UBC UBE2C UGCG UNC5B UNC5CL UPB1 UPP1 UQCR10 UQCRC1 UQCRC2 UQCRQ USP14 USP8 UTRN VCAM1 VCAN VCL VDAC3 VEGFC VIL1 VILL VIM VIPR1 VLDLR VMP1 VPS28 VPS36 VSTM4 VWF WDR45 WFDC1 WLS WNT2B WWC3 XBP1 XPNPEP1 XPNPEP2 XTBD1 YAF2 YBX3 YPEL3 YPEL5 YWHAQ ZBTB20 ZBTB7B ZC3H12A ZCCHC17 ZDHHC18 ZDHHC20 ZEB2 ZFP36 ZFP36L1 ZFP36L2 ZNF428 ZNF532 ZNRF1
